Source: Rummagene, which extracts columns of genes from supplementary tables. Genes are given as human symbols even where the study used another organism, and not in the table's order.

Genes (8): MLH1, CDX2, MSH2, ZEB1, MSH6, HTR2B, FRMD6, PMS2
Column: Table_1.docx-0-Primary_Antibody
Caption: hand, IHC staining was performed on 4-μm FFPE sections using the antibodies detailed in **Supplementary Table 1**  Click here for additional data file

Paper: PMC7347987
